Source: Rummagene, which extracts columns of genes from supplementary tables. Genes are given as human symbols even where the study used another organism, and not in the table's order.

Genes (959): TBC1D10C, GIMAP8, APOL1, CD101, CD163, RFTN1, AIM2, CD226, CASS4, CYSLTR1, TNFSF13B, ITGAM, CD38, SH2D1B, GALNT6, IL10RA, SCARF1, ARHGAP15, SAMHD1, ALOX5, TVP23A, HLA-DMA, CETP, LCP2, PRKCB, FYB1, FAM78A, IFFO1, PTPN7, PARP8, PRAM1, ST14, RGS16, NAIP, N4BP2L1, KDM5D, CD79B, LTA, TMEM273, MEFV, SNX10, LY75, CPPED1, TNF, LAT2, GBP1, TMEM154, UBA7, SLFN13, FGL2, CD53, CARD9, SMTNL1, IFI27, SLC11A1, FPR2, BIRC3, FPR3, KCNC3, USP18, CR1, CCR1, PTPN6, CD48, LAMP3, SIRPB1, PLAUR, NIBAN3, FLT4, PTX3, AOAH, IL2RB, C16orf54, EOMES, HAPLN3, GIMAP5, PRF1, DOCK4, SEMA4D, QPCT, DOCK2, CXCL8, CASP5, CLEC7A, LOC102723996, LRRC8C, ANK3, FLT3, SPN, CD40, PDCD1LG2, S100A9, CXCR3, TNIP3, NCF4, RORA, IFI44L, RASGRF1, IL1B, KLHL9, PLCB2, CD86, SMCO2, FOCAD, APOBR, TNIP1, CD7, SLC49A3, TRANK1, IGSF6, MS4A1, OAS3, CYTH4, SPI1, TLR4, P2RY14, PTGIR, GCH1, MLLT3, ADPRH, DYSF, OLFM1, LDLRAD4, IFIT5, CXCL11, PIK3CG, ATP10A, CLEC4E, XDH, PLBD1, ARHGAP25, STAT1, PLEKHS1, FGD2, CD33, ZBTB32, GPNMB, GMFG, HLA-B, GZMA, NRROS, CARD6, IRF1, MYCL, CCR4, DOK2, RASGRP3, PSMB10, SQOR, CCR5, CCL20, APOL2, CLEC10A, DOCK8, CD47, SIT1, CD300C, LY86, BTN3A3, CEACAM21, PDE1B, PARP15, C1orf162, CLDN1, HLA-DPB1, WDFY4, ZBTB16, SUCNR1, IPCEF1, TRPV2, OAS1, FCRL1, PLEKHG1, C1R, LYPD5, HCK, IRAK2, FES, PATL2, C1S, RGS1, BIN2, DDIT4L, CARD11, LRRK1, ABI3, ICAM3, CD80, COL23A1, SIGLEC9, FPR1, P2RY13, RGL1, CD1C, NUAK2, LYZ, ACVRL1, MMP19, EPSTI1, KCNQ3, ARHGEF6, CD1D, APOL3, CCL3, OASL, ZBED2, BLNK, TMEM176B, NFATC2, ZNF831, IQGAP2, TNFSF14, LSP1, TMEM150B, CLEC12A, ARHGDIB, VAV1, IL18RAP, SLA, IRF8, RNF213, IL7, CASP4, SAT1, PPARGC1B, PRDM1, C1QC, TYMP, GLI3, GZMH, SYK, MRC1, LAD1, PTGS2, LY6E, SLC27A3, ANO9, NEURL3, CYFIP2, MX1, EBI3, CXCR4, MICB, UBASH3B, CLIC2, BTK, GZMM, ABCC9, CPVL, PTPRC, IFIH1, LILRB3, IRF9, MAL, DAPP1, HACD4, IL6R, IL32, FAM20C, IFI16, IL2RA, ZC3H12A, MMP9, CD274, SPOCK2, EIF1AY, CLEC6A, SLAMF6, JAK2, RASSF2, ARAP2, LILRB5, PRKCQ, FLT3LG, DDX60, C1QA, PLEKHO1, STAT4, IL4I1, RHOU, TMEM158, MAFB, STEAP4, MTAP, C3, RASGRP4, IFI35, EGR3, DENND2D, ADAM8, RNF130, EHD1, NELL2, DENND1C, CCL8, GRAP2, PRR33, SKAP1, TNFAIP3, BTN3A1, TRIM21, COXFA4L3, GAPT, CD14, ADAP2, A2M, KCNK13, ZNF366, FAM117A, TMC6, CD300LB, ISG15, IKZF3, ITM2A, TRAT1, PTGER2, P2RX7, XAF1, IL10, DCSTAMP, ERAP2, CSF2RB, RUFY4, IRF5, TMEM236, RASAL1, CLEC1A, CCL5, CRLF2, PRRG4, CD4, SIGLEC10, ITGAL, SEMA7A, CYBB, CD84, ADAMTS9, KLHDC7B, ASCL2, INPP5D, PIK3AP1, HCAR3, LILRA6, MDGA1, ARHGAP4, SH2D1A, SP110, GBP3, MS4A7, SPATA13, MOB3B, UBE2L6, TDRD6, SELL, APOBEC3G, ZBP1, TRIM36, GPRIN3, RIPK3, NCR3, CXCL10, BATF3, LAMP5, PSTPIP2, XCL2, ITK, CX3CR1, HLA-DPA1, PYCARD, KLHL6, PIK3R6, ACSS1, SLC25A28, STAT5A, XYLT1, NR3C2, PPM1M, LYSMD2, RGS7, TMEM229B, GPR132, KCNMB1, NKG7, SECTM1, JAK3, IL16, CELF2, OAS2, ALDH1A2, TRAF3IP3, MFNG, TNFSF12, ACAP1, CDCP1, TIPE2, NEDD9, IL1R2, TNFSF8, HS3ST3B1, CFP, B2M, GLUL, SRGN, KIR2DS4, RASGRP2, ARID3B, PID1, HIC1, BTG2, FCER1G, ELMO1, FCRL5, GPR84, ST8SIA4, ANGPTL4, KIR3DL2, LAPTM5, VPS13C, MATK, LGALS9, CXCL3, JAML, CASP10, S100A8, KLRB1, FAS, CTSH, VAV3, LILRA1, ACP3, DTX3L, AFF3, HLA-E, FERMT3, CLEC2B, SNX20, GYPC, CD1B, PLAAT4, ADAM28, LAIR1, CLEC5A, CCL22, CLEC4D, PAX5, CMPK2, TAPBPL, HCLS1, ISG20, RTP4, TP53I11, HLA-DOA, GPR171, GZMB, RASGRP1, MMP14, CD244, PLXNC1, CCL4L2, CCR7, PSTPIP1, PRKX, SIGLEC14, SLC43A3, FASLG, SYTL1, IL12RB2, CD5, G0S2, CD83, TRIM69, AKNA, SLC15A3, TENT5C, ANKRD22, IL21R, FCRLA, TNFRSF4, SASH3, CCND2, SOCS1, CA2, ZFY, GNGT2, GNG7, TRIM38, HLA-DQA1, GIMAP2, RNF19B, LIPG, TIFAB, ASPHD2, PLA2G7, TCAF2, SAMSN1, SLC7A7, NLRC5, UBASH3A, LCP1, BCL11B, MS4A6A, MREG, DUSP6, TNFRSF13B, CERKL, CD6, GPRC5B, IFITM1, VAMP5, NLRC4, CCL7, IFIT2, KIR2DL1, CEACAM1, RGS18, CD2, NFATC1, PPFIBP2, CCRL2, SCIMP, ATP8B4, CYTIP, FCGR2B, SLFN12L, FYN, CSF3R, ALOX5AP, CD19, CR1L, NLRC3, EMB, HCST, CD36, IL15RA, SLCO2B1, IL18R1, LCK, TLR3, CIITA, CMKLR1, FCN1, KIF21B, ITGB2, CD69, HVCN1, CYP27A1, CD300E, CCL3L3, OPTN, NCF2, HSPA6, APBB1IP, FOS, LTB, SIGLEC1, CXCL5, SPIB, GBP4, CXCL1, C3AR1, CTSW, CYSLTR2, TMC8, SAMD3, CD40LG, IL1RN, NOD2, SDS, CARD16, SYNPO2, CD300LF, CD8A, ASGR2, DHX58, HELZ2, TAP1, NLRP3, ICOS, LPAR6, MSR1, POU2AF1, GSN, PYHIN1, SIDT1, IFI30, FCRL3, SEMA4A, THEMIS, CIMAP1B, S1PR1, HRH2, CLEC2D, OLFML2B, SELPLG, CISH, ITGB7, SLC2A3, PECAM1, NCF1, CXCL2, LRRN3, FLVCR2, FLT1, CSF2RA, MAL2, DPEP2, RNASE6, RIPK2, HLA-DRA, FCER2, TYROBP, NOCT, VSIG4, PSD4, TSHZ3, IL3RA, SERPINA1, PSMB8, P2RY8, WAS, CFB, EGR2, CSF2, CALHM6, RIMKLB, HLA-DQB1, GFI1, MLKL, C19orf38, ZMYND15, TMEM121B, LAP3, EMILIN2, SAMD9L, HLA-DOB, FCRL2, MAP4K1, TNFRSF14, SH2D3C, EPB41L3, AIF1, NR4A3, GGT5, NMI, SLC12A7, MS4A4A, PLXDC2, BST2, ADAMDEC1, TNFAIP8, PHOSPHO1, FCAR, DEF6, GIMAP4, TAGAP, KLF4, FAM20A, BMAL2, FCGR2A, SLAMF8, LST1, RSPO3, SIGLEC16, WARS1, RCSD1, IL6, LGALS2, ZNFX1, NFKBIA, CRTAM, VCAM1, RTN1, KIR2DL3, UCP2, TTC39B, ARHGAP22, GPSM3, HSD11B1, ACE, CD1A, CBFA2T3, HLA-F, TCL1A, SLAMF7, EGR1, TRIM22, PIK3R5, NIBAN1, CORO1A, TNFRSF18, P2RX1, SERPINB2, PARVG, CCDC170, KCTD12, C4A, LILRA5, IFI44, TLR2, ACP5, GNG2, TRPM2, FBP1, C5AR1, FGR, RHOH, CD82, GPR65, IKZF1, IL13, NFKBIZ, SPRY4, IRF4, ITGAX, RAB39A, MMP25, GIMAP1, CD300A, ARID5A, CD3G, PARP9, TMIGD2, KIR2DL4, PLCG2, PRDM8, ADGRG5, CD37, MPEG1, DAPK1, OSM, THEMIS2, CD3E, KCNA3, PHF11, P2RY10, SULF2, IFIT3, SSTR2, BST1, CD180, TNFRSF11B, HOPX, PTGER4, IFNG, CXCL16, ACY3, EXOC3L4, SP100, FGF5, RSAD2, GPR174, RNF125, ICAM1, ST6GAL1, LEF1, IL2RG, SH2D2A, LILRA2, ETV7, FRMD4B, CD74, HLA-C, BTN2A2, PML, LRRC25, TIGIT, CD1E, XRN1, AQP9, LMO2, IDO1, MYO1G, RNASE1, NCKAP1L, STC1, CSF1R, CCL4, STX11, C11orf21, TBX21, PTAFR, TASL, KIAA0040, GPR183, APOL4, MNDA, TAPBP, CORO2B, ARHGAP9, GIMAP7, SAMD9, CBLN3, DDX3Y, VASH1, CCL2, ENG, CD96, SLA2, SLAMF1, OLR1, GBP2, KCNE3, APOBEC3A, MYO1F, CD28, S100A12, ACTN2, PSMB9, DEXI, CD247, BCL2A1, CTSS, EVI2B, GIMAP6, CXCL9, C4B, ZAP70, C1QB, CD209, STAT2, LRRK2, OSCAR, CCR2, FCRL6, MCTP2, TMEM176A, PLEKHO2, ADA2, C2, TNFRSF1B, IRAG2, CFH, DRAM1, STAB1, PSME2, LPXN, GAS7, ARL11, ENPP2, PTPRO, RAB37, FGD3, LRRTM2, SLFN11, PTPN22, PTPRE, TREM2, MAF, BATF2, GPR68, NRG1, FBXO6, LY9, ARHGAP31, SLCO5A1, PLEK, ADAM19, IL18BP, HLA-DRB1, ACSL5, FCGR3A, RPS4Y1, IL12RB1, HCAR2, PMAIP1, CYBA, APOL6, RIPOR2, CCDC69, FCGR1A, S1PR4, RNF144B, GNLY, TIAM1, TRPA1, RIGI, LPAR5, CD8B, TC2N, ANTXR2, PLSCR1, GLT1D1, LAX1, TFEC, ZNF804A, INHBA, BATF, SERPING1, TRAF1, TMCC3, LILRB4, HLA-DQA2, GGTA1, NUB1, NFAM1, PARP14, GBP5, RUNX3, CASP1, SIRPB2, NCR1, RASAL3, ARHGAP30, IFITM3, TNFSF10, CST7, SGK1, PILRA, HK3, ITPKB, P2RY6, B4GALNT3, ADAMTS14, UTY, NGFR, CD3D, OTULINL, LRCH2, GSAP, BCL11A, SIRPA, OR2I1, S1PR3, MGAT4A, USP9Y, TLR1, HAVCR2, SIGLEC7, CYRIA, IDO2, TNFRSF9, PARP12, HBEGF, ADGRE2, SLFN5, FFAR2, HLA-DMB, RASGEF1B, HSH2D, RGCC, BTC, CCL24, CD52, CD79A, CHST2, LILRB2, LAG3, PRKCH, NAV3, SLC6A12, ZNF267, KMO, LILRB1, TLR7, SLC16A6, MMP12, TAP2, CD93, TLR8
Column: 41467_2025_57297_MOESM5_ESM.xlsx-Up-gene_id

Genes (962): FOCAD, CD82, LILRA5, HACD4, AFF3, SH2D2A, CLEC5A, PPFIBP2, MNDA, CYTH4, LTA, CLEC6A, LPXN, ITGAM, DDX3Y, ITGB2, IFI44, PLEKHO1, RASAL1, SLC16A6, LAIR1, NGFR, CD19, HLA-E, HCAR3, TDRD6, IFITM3, PTPN22, CXCL8, GIMAP7, KCNA3, ACVRL1, ASPHD2, GZMH, LILRA2, ISG15, VAMP5, APOBR, LY75, FCN1, LAPTM5, TNFAIP8, TNFSF14, IFI35, USP18, CCR2, C16orf54, CLEC2D, OLFM1, IL16, VAV1, C1R, PRAM1, IL32, KIR3DL2, KIR2DL4, LTB, NCR1, GPR174, TRAF3IP3, NUB1, CD1E, CD8B, IGSF6, GNG2, GSN, OSM, FCRL6, ATP8B4, C4A, CD300C, CD37, DDX60, HLA-DRB1, CYSLTR2, C4B, ADAM8, POU2AF1, RSAD2, ACSL5, UBASH3B, GBP2, CLEC1A, WAS, C11orf21, PRRG4, BATF2, AQP9, CXCL5, HCST, IPCEF1, SLA, RORA, XDH, IRAG2, LGALS9, CCDC170, DTX3L, FCER2, HOPX, MMP12, HSPA6, TNFSF13B, DAPP1, NCKAP1L, CCDC69, HCK, EPB41L3, CD226, TIGIT, PTGER4, TAPBP, NMI, CD84, HLA-DOB, MAF, CCR7, SLA2, CYBB, S1PR1, RNF130, CD86, ACTN2, KDM5D, TAP2, IL6, APBB1IP, PSTPIP1, CSF2, NCOR2, RASSF2, CEACAM1, ITK, FLT3LG, P2RY8, DEF6, IL2RB, CYTIP, BCL11A, CYFIP2, PARP9, MX1, FCGR3A, FCGR2C, XYLT1, B4GALNT3, PAX5, CETP, ZBP1, IL1RN, GIMAP6, TAGAP, PLCG2, PRKX, IL18R1, GBP5, PHOSPHO1, LCK, SYTL1, TNFRSF4, ADAM19, FBP1, LGALS2, ZBTB32, RAB39A, CD1D, IL1B, ADAMDEC1, CISH, IFI16, ARL11, INPP5D, CCL3L1, GPR183, THEMIS, CMPK2, KLHL6, TLR3, ZNF366, S1PR4, CLEC4E, EVI2B, IL13, NR3C2, GPR171, CD163, RASGEF1B, TMEM176B, ANO9, DENND1C, MAL, ALDH1A2, LAD1, JAK3, RPS4Y1, PMAIP1, OASL, TP53I11, ARHGAP30, CD300LF, CCL5, PSMB8, CYRIA, RSPO3, TRAF1, P2RY13, ST6GAL1, ACSS1, S100A8, CSF2RB, SELPLG, FYN, TYROBP, TVP23A, HLA-DQA2, SLC6A12, RIGI, TNFRSF13B, CCL4, IFI27, TLR1, HSH2D, CORO1A, FPR3, RNF19B, LAMP5, GRAP2, MRC1, CD80, CARD6, PIK3R5, NRROS, TRANK1, C2, KLRB1, GBP1, LILRB2, RASGRP2, HLA-DMA, TMC6, VAV3, LILRB4, CASP4, PARVG, ARHGAP15, FLT1, SIGLEC7, CD3E, SH2D1B, ICAM1, DOCK2, CHST2, SERPINB2, NCR3, PLAAT4, LCP1, SAT1, SIGLEC10, SLAMF8, CEACAM21, PLEK, MREG, RNF213, NFKBIA, PRKCB, PTPRE, SLFN13, GGTA1, CFP, LYSMD2, RFTN1, HVCN1, CD1C, MTAP, CD2, KIAA0040, PDCD1LG2, IFIT5, CORO2B, CASP1, SGK1, SIGLEC14, NLRC5, EMILIN2, SCARF1, SOD2, CD93, PIK3AP1, PRKCH, OPTN, MLKL, MS4A1, TMEM273, IDO2, MAFB, CARD9, LAG3, NCF2, CD3G, CCL22, CCL24, RASGRP3, TNFRSF11B, EGR1, CD83, EGR3, IFFO1, LAP3, PTAFR, MEFV, BST2, SULF2, CIITA, CD40, CSF1R, GIMAP2, S100A12, CASP10, TRIM22, CBLN3, ATP10A, CLEC2B, CXCL10, PTX3, CARD16, FBXO6, BTN3A1, PRDM8, BATF, GALNT6, RUFY4, MDGA1, DOCK4, PTPN6, PYCARD, GPSM3, TMEM176A, DENND2D, EOMES, AOAH, EGR2, GLI3, TNIP3, SP100, IFNG, PTPN7, KLF4, IFIT3, CLEC4D, NFAM1, HLA-DOA, HLA-B, ITGB7, CCL3, STX11, ADAP2, CBFA2T3, OR2I1, ZFY, SLC49A3, CD74, SIGLEC9, HCLS1, PSMB9, ACY3, VSIG4, CD33, RIPK3, GPR65, LRRC25, APOBEC3A, KLHDC7B, CD3D, HLA-DQA1, PSTPIP2, RAB37, ZNF831, OTULINL, HSD11B1, ARID3B, TMIGD2, MCTP2, TIAM1, RGS18, TENT5C, CRLF2, FCRL3, TMC8, ANTXR2, RASGRP4, GSAP, FCRL1, C1QB, CD209, APOL1, RIPOR2, FASLG, BATF3, CXCL9, SLFN11, HIC1, ZAP70, OAS1, CLDN1, CYSLTR1, HLA-DPA1, SPIB, LILRA1, MYO1F, STEAP4, FAM20C, CD7, ARHGAP4, RGS16, IL15RA, LY86, P2RY10, HAVCR2, OLR1, CYP27A1, SMTNL1, GLUL, CLEC7A, XRN1, MYCL, NLRP3, ARAP2, IKZF3, CD4, PDE1B, MICB, SLFN12L, ALOX5AP, CD36, CPVL, LILRA6, ST8SIA4, RHOH, IL18RAP, CXCR3, TBX21, PSME2, CLEC10A, NIBAN1, HK3, ZNF804A, MYO1G, UBA7, CCRL2, GZMA, EPSTI1, UBE2L6, CD6, CCR4, NAIP, RHOU, APOL6, XCL2, TNFRSF9, CASP5, C1QC, CCND2, MOB3B, LIPG, NFATC1, APOBEC3G, PIK3R6, AKNA, JAK2, CD1A, SOCS1, SLC27A3, SLAMF6, GPRC5B, CFH, NFKBIZ, FGR, MMP19, NCF1, RASGRF1, FOS, MS4A6A, CRTAM, NLRC4, CD69, ZC3H12A, NEDD9, C19orf38, SP110, PPM1M, KCNE3, BTC, SLC7A7, SERPING1, PLEKHS1, CD244, SUCNR1, ITPKB, STC1, C1orf162, CD300E, IRF4, ADAMTS9, TRIM69, IKZF1, LST1, MMP14, CIMAP1B, GZMB, CD79B, TRPA1, SIGLEC16, SIT1, LRRK2, ASCL2, SLAMF7, SKAP1, CXCL16, GAS7, PTPRO, TMEM158, NR4A3, SNX10, SELL, PSMB10, STAT2, STAT1, RGS7, ADGRG5, CSF2RA, C5AR1, MAP4K1, SLC43A3, SLCO5A1, SPOCK2, PLXNC1, PARP12, TMEM154, P2RY14, EMB, DCSTAMP, SLC11A1, GPR68, TNFAIP3, FAM117A, EIF1AY, LILRB1, CD300A, ARHGAP31, ETV7, CD96, ADAM28, TAP1, SIGLEC1, HLA-DMB, ELMO1, USP9Y, FCGR1A, NKG7, RTP4, HCAR2, TLR8, CTSH, PPARGC1B, GGT5, PLBD1, TFEC, C1QA, MLLT3, CXCR4, CALHM6, IDO1, IRAK2, ABI3, KIF21B, CD274, GCH1, NELL2, FCGR2B, VASH1, HELZ2, FCGR2A, GNG7, PTPRC, TCAF2, IL7, UCP2, ASGR2, TCL1A, SLC15A3, CD52, IL2RA, XAF1, BMAL2, IRF1, CFB, FCAR, SECTM1, GAPT, IL10RA, KCNK13, FPR1, SLAMF1, TREM2, FCRLA, IL6R, S1PR3, KIR2DS4, WARS1, C3, IL12RB2, IL10, CELF2, SIRPB2, ISG20, FAM78A, HLA-F, LRRC8C, LPAR6, GBP4, TMEM229B, AIF1, CST7, RASGRP1, LRRTM2, RASAL3, ZNFX1, SAMD9, HS3ST3B1, CYBA, GPNMB, CD14, SH2D3C, ZBTB16, UBASH3A, ARHGAP22, SNX20, MSR1, CD300LB, CARD11, TLR7, PTGS2, GIMAP4, FPR2, SMCO2, KCTD12, INHBA, DDIT4L, DOCK8, NOD2, CR1, CD28, PLEKHO2, TRIM36, KIR2DL3, LPAR5, IL18BP, MAL2, ICOS, KLHL9, MPEG1, IFI30, TNFRSF18, COXFA4L3, IFIH1, IFITM1, RNASE6, CXCL3, LEF1, GYPC, PARP8, FAS, TRPV2, CCL7, KCNMB1, CD47, FLT4, OLFML2B, VPS13C, C3AR1, LRCH2, SAMHD1, CDCP1, S100A9, MMP9, BIRC3, PSD4, CCL8, RIPK2, DOK2, SLFN5, CD247, ST14, TAPBPL, TRIM21, FCER1G, QPCT, B2M, FCRL5, RGCC, OSCAR, BTN3A3, APOL4, SCO2, CERKL, FGF5, SLCO2B1, CASS4, SPI1, DAPK1, EHD1, KIR2DL1, COL23A1, PRDM1, SRGN, TLR4, GLT1D1, LAX1, ITGAL, EBI3, KCNQ3, P2RX7, RCSD1, IL3RA, ICAM3, KMO, CD53, ERAP2, BCL2A1, TSHZ3, SQOR, TIPE2, HLA-C, TNFSF8, PILRA, MS4A7, IFI44L, SYNPO2, MGAT4A, G0S2, ADA2, GPRIN3, SLC25A28, STAT4, BLNK, CCR1, CD180, GFI1, CCR5, P2RY6, BTK, PLSCR1, RNF125, STAT5A, PLAUR, CPPED1, ENG, CD8A, SLC2A3, THEMIS2, GIMAP5, TNFRSF1B, SERPINA1, SEMA7A, CCL2, DUSP6, BIN2, OAS2, LRRK1, FGD2, TLR2, RGS1, SH2D1A, SEMA4A, LY9, ARHGEF6, TRPM2, TC2N, CR1L, PID1, SIRPB1, FES, FERMT3, ANGPTL4, PLCB2, CD40LG, CX3CR1, TMCC3, ARHGAP25, HAPLN3, MFNG, ACP5, PARP15, GIMAP8, NAV3, FFAR2, MS4A4A, SPN, SIRPA, ADGRE2, GPR132, CMKLR1, LCP2, LYPD5, TIFAB, TNIP1, ITGAX, PYHIN1, ITM2A, TNFSF10, RGL1, FGD3, ZNF267, APOL2, TNFSF12, SSTR2, WDFY4, JAML, ACE, FLVCR2, RNF144B, PLA2G7, LSP1, UTY, NFATC2, TYMP, IRF9, CLIC2, CD1B, HLA-DRA, SAMSN1, SPATA13, LILRB3, SDS, NIBAN3, DYSF, IL21R, GIMAP1, SEMA4D, NLRC3, ALOX5, GBP3, ARHGDIB, APOL3, PTGIR, GNGT2, CD79A, PLEKHG1, PTGER2, FYB1, STAB1, ANKRD22, PECAM1, BCL11B, EXOC3L4, IL1R2, CTSW, ZMYND15, ABCC9, CSF3R, CXCL2, NOCT, ANK3, RUNX3, IQGAP2, CD5, CCL20, NEURL3, LYZ, ADPRH, P2RX1, FAM20A, HBEGF, SASH3, AIM2, IRF8, CD101, NRG1, GMFG, DRAM1, TRIM38, SYK, OAS3, LRRN3, PIK3CG, CXCL11, DPEP2, TNFRSF14, SIDT1, ADAMTS14, ARID5A, IL4I1, PRF1, DHX58, CD48, GNLY, NCF4, TBC1D10C, FLT3, KCNC3, ACP3, PARP14, BTG2, GPR84, SCIMP, RIMKLB, ACAP1, PATL2, A2M, TTC39B, SAMD3, DEXI, TMEM236, BST1, CA2, PML, IFIT2, FCRL2, BTN2A2, HRH2, TNF, RTN1, ARHGAP9, MMP25, IL2RG, TMEM150B, CD38, ENPP2, CXCL1, TMEM121B, SAMD9L, LAMP3, IRF5, TASL, MATK, PRKCQ, LDLRAD4, IL12RB1, LAT2, PLXDC2, HLA-DQB1, FRMD4B, ZBED2, RNASE1, VCAM1, PRR33, CLEC12A, FGL2, N4BP2L1, SLC12A7, SPRY4, C1S, NUAK2, PHF11, LILRB5, LMO2, TRAT1, CTSS, LY6E, HLA-DPB1, GZMM, CCL4L2
Column: 41467_2025_57297_MOESM5_ESM.xlsx-Up-gene_name

Genes (84): CDS1, CEND1, CDK15, SHROOM4, NOXA1, C16orf86, PLIN4, PITPNM3, VSTM2L, MTARC1, LONRF2, ATOH8, ROGDI, RAB26, PAQR6, MMP11, ACBD4, ZSCAN31, SAMD11, PPP1R3C, MLXIPL, NUPR1, ADAMTS13, INHA, PPP2R2B, NIPSNAP3B, ACCS, TM7SF2, CACNG7, SLC2A12, OPRL1, JAKMIP3, ALDH3A1, SLC2A4, KLLN, CORO6, EFCAB12, FANK1, ENHO, C1QTNF6, SMOC1, CDKN1C, OGDHL, KCNIP2, DBP, SMO, EPHA5, SSC5D, SORBS2, PIGZ, EFHD1, NFATC4, HDAC5, TP53INP1, CPA4, MAP2K6, BMP6, C7orf57, YPEL1, MB, NEBL, ASB4, ATP9A, PPL, PROC, TMEM151A, SLC29A2, GJA1, KLHL24, FLRT3, TMEM37, VWA5A, SLC7A10, SLCO2A1, GPRC5C, DIRAS2, CXXC4, PPARGC1A, LYNX1, LXN, RAB40B, MXRA8, RAP1GAP, ADAMTS15
Column: 41467_2025_57297_MOESM5_ESM.xlsx-Down-gene_id

Genes (83): PPL, KLLN, ATOH8, DIRAS2, NOXA1, MMP11, TMEM151A, KCNIP2, ZSCAN31, YPEL1, SORBS2, PROC, OGDHL, C16orf86, ASB4, ROGDI, NIPSNAP3B, EFCAB12, CEND1, C1QTNF6, PPARGC1A, SLC2A4, CDK15, GPRC5C, ALDH3A1, ACBD4, HDAC5, FLRT3, NEBL, CXXC4, CDS1, RAB26, INHA, LXN, SAMD11, TM7SF2, C7orf57, VSTM2L, SLC7A10, TP53INP1, PIGZ, KLHL24, NFATC4, ENHO, PPP1R3C, CORO6, RAP1GAP, OPRL1, TMEM37, LONRF2, MB, ACCS, SLC29A2, ADAMTS15, SLC2A12, PPP2R2B, PLIN4, JAKMIP3, BMP6, MAP2K6, SLCO2A1, VWA5A, MLXIPL, FANK1, ATP9A, GJA1, DBP, NUPR1, PITPNM3, SHROOM4, RAB40B, MXRA8, EPHA5, CACNG7, LYNX1, EFHD1, SMOC1, PAQR6, ADAMTS13, SMO, CPA4, SSC5D, CDKN1C
Column: 41467_2025_57297_MOESM5_ESM.xlsx-Down-gene_name

Paper: PMC11890758
